Paper: PMC10572923
Gene lists read by software from the paper's tables and supplementary files (Rummagene). Names were converted to human gene symbols, whatever the organism studied; row order is not kept.

Column: foods-12-03615.nxml--No_1
Caption: of A. arguta products, and the content of organic acids varies among different resources (**Table 5**)  Content of organic acids in different A. arguta resourcesS1S2S3S4S5S6S7S8S9S10S11S12S13S14S15S16S17S18S19S20S21S22S23S24S25S26S27S28S29S30S31S32S33S34S35CV(%)
Genes (10): RPS13, RPS15, RPS16, RPS17, RPS18, RPS19, RPS20, RPS21, RPS23, RPS24

Column: foods-12-03615.nxml--No_2
Genes (7): FAU, HTR1E, RPS25, RPS26, RPS27, RPS28, RPS29

Column: foods-12-03615.nxml--Name
Genes (19): FAU, HTR1E, PSMD1, RPS13, RPS15, RPS16, RPS17, RPS18, RPS19, RPS20, RPS21, RPS23, RPS24, RPS25, RPS26, RPS27, RPS28, RPS29, RPS5
